Source: Rummagene, which extracts columns of genes from supplementary tables. Genes are given as human symbols even where the study used another organism, and not in the table's order.

Genes (8): ACTA2 EGFR FBN1 GATA4 GATA5 MATR3 NOTCH1 SMAD6
Column: v1.xml-Table_1-Gene

Paper: PMC6688480
